Gene lists read by software from the paper's tables and supplementary files (Rummagene). Names were converted to human gene symbols, whatever the organism studied; row order is not kept.

Genes (1604): AADAT AAGAB AAK1 AASDHPPT ABCA10 ABCA2 ABCA3 ABCB10 ABCB6 ABCG4 ABHD2 ABI2 ABLIM2 ABR ABTB3 ACAP2 ACIN1 ACOT7 ACSL1 ACSL4 ACTR3C ACVR1 ACYP2 ADAM10 ADAM19 ADAM23 ADAM32 ADAM9 ADAMTS19 ADAMTS6 ADARB2 ADCY2 ADGRB3 ADGRG6 ADGRL2 ADGRL3 ADGRV1 ADIPOR2 AFF1 AFF2 AGAP1 AGBL4 AGK AGMO AGTPBP1 AK3 AK4 AKAP10 AKAP12 AKAP4 AKAP6 AKAP7 AKAP9 AKIRIN1 AKNA AKT3 ALG13 ALK ALMS1 ALS2 AMFR AMMECR1 AMPH ANAPC1 ANAPC4 ANK2 ANK3 ANKFY1 ANKIB1 ANKRA2 ANKRD10 ANKRD11 ANKRD12 ANKRD17 ANKRD26 ANKRD28 ANKRD30B ANKRD30BL ANKRD36 ANKRD36B ANKRD36C ANKRD62 ANKRD7 ANKS1B ANLN ANO4 AP2M1 APBA1 APLP2 APP APPL1 ARAP2 ARB2A ARFGEF1 ARHGAP10 ARHGAP12 ARHGAP21 ARHGAP26 ARHGAP32 ARHGAP35 ARHGAP39 ARHGAP44 ARHGAP5 ARHGEF10L ARHGEF12 ARHGEF28 ARHGEF7 ARID1A ARID1B ARID4B ARIH1 ARIH2 ARK2C ARL15 ARMC2 ARMC9 ARMCX3 ARMH3 ARPP21 ASAP2 ASCC1 ASCC3 ASGR1 ASH1L ASIC2 ASPH ASTN1 ASXL2 ASXL3 ATE1 ATF6 ATF7IP2 ATG2B ATG4C ATP13A4 ATP1A3 ATP2B2 ATP2B3 ATP5F1C ATP5MJ ATP6V1H ATP8A1 ATP8A2 ATP8B1 ATP9A ATP9B ATR ATRNL1 ATXN1 ATXN2 ATXN2L ATXN3 ATXN7L1 AUTS2 B4GALNT3 BABAM1 BAZ1A BAZ1B BBS1 BBS9 BDP1 BEND3 BEND6 BEX3 BICRAL BIRC6 BKGD BMERB1 BMP7 BMPR2 BPTF BRAF BRD10 BRD8 BRINP1 BRWD1 BSN BTBD10 BTBD7 BTBD9 C10orf90 C11orf71 C12orf42 C19orf44 C2CD3 C2CD5 C5orf15 CABIN1 CABLES1 CABYR CACNA1A CACNA1C CACNA1D CACNA2D1 CACNA2D3 CACNB1 CACNG7 CACNG8 CACUL1 CADM1 CADM2 CADM3 CADPS CADPS2 CALM1 CAMK1D CAMK2A CAMK2B CAMK2G CAMKMT CAMSAP2 CAMTA1 CAND1 CAPN13 CAPRIN1 CAPRIN2 CAPS2 CARMIL1 CASC3 CASZ1 CATSPERB CBFA2T2 CBL CCAR1 CCDC137 CCDC144A CCDC186 CCDC30 CCDC66 CCDC7 CCDC88A CCDC90B CCDC91 CCNY CCSER1 CCSER2 CCT6B CCZ1 CCZ1B CD47 CDC27 CDC42BPA CDC45 CDC50A CDH12 CDH13 CDH18 CDH23 CDH4 CDH6 CDH9 CDHR1 CDK10 CDK13 CDK14 CDK5RAP1 CDK5RAP2 CDKAL1 CDKL5 CDON CDYL CEBPZ CELF2 CELF6 CEMIP2 CEP152 CEP170 CEP290 CEP350 CEP43 CEP57L1 CEP83 CEP95 CEPT1 CERS6 CERT1 CFAP299 CHD4 CHD6 CHD7 CHD9 CHGB CHID1 CHL1 CHM CHRM3 CLASP1 CLEC16A CLIP1 CLIP4 CLPB CLSTN3 CLTC CLVS2 CNDP1 CNKSR2 CNOT9 CNR1 CNRIP1 CNTN3 CNTN4 CNTN5 CNTNAP2 CNTRL COBL COG2 COG5 COL11A1 COL5A2 COL6A1 COPG2 CORIN CORO1C COX5A CPA6 CPE CPEB1 CPEB3 CPLANE1 CPLX2 CPNE4 CPVL CRADD CRAMP1 CRAT CREB3L4 CREBBP CREBRF CREM CRIM1 CSMD1 CSMD2 CSMD3 CSNK1G1 CSNK1G3 CSPP1 CSRNP3 CTDSPL CTIF CTNNA2 CTNNAL1 CTNND2 CUL5 CUX2 CYFIP2 CYP2J2 CYP2U1 CYRIA CYSTM1 DAB1 DACH2 DAPK1 DCC DCLK1 DCLK2 DCST1 DCTN2 DCUN1D4 DDX17 DDX24 DDX3X DDX50 DECR1 DENND2B DENND3 DENND4C DENND5B DERL1 DFFB DGKB DGKE DGKH DHRSX DHX34 DHX36 DHX8 DIDO1 DLC1 DLG1 DLG2 DLG3 DLG4 DLGAP1 DLGAP2 DLGAP4 DMD DMXL1 DMXL2 DNAAF11 DNAAF9 DNAH5 DNAH7 DNAH9 DNAI4 DNAJA1 DNAJC10 DNAJC13 DNAJC6 DOCK1 DOCK3 DOK5 DOP1A DPP10 DPP6 DPP8 DPY19L1 DPYD DPYSL2 DRC8 DSCAM DSCAML1 DST DTNA DTNB DUSP26 DYM DYNC1H1 DYNC1I1 DYNC1LI2 DYNC2H1 DYNC2I1 DYNLL1 DYRK1A DYRK4 DZIP1 DZIP3 ECPAS ECRG4 EDA EDEM3 EEA1 EFCAB6 EFCAB7 EFHB EFL1 EGLN1 EIF2AK2 EIF2D EIF3A EIF3B EIF4G3 EIF5B EIPR1 ELAVL2 ELF2 ELK4 ELP2 EMID1 EML1 EML2 EML4 EML6 ENAH EPB41 EPB41L2 EPB41L3 EPB41L4B EPHA10 EPHA5 EPHB2 EPHB6 ERAP2 ERBIN ERC1 ERC2 ERG ESYT2 ETFA ETNK1 ETV5 EVI5 EXD3 EXOC6 EYA1 EYA3 EZH1 FAM114A2 FAM120A FAM131C FAM135A FAM13B FAM162A FAM168A FAM169A FAM185A FAM193B FAM20B FAM216A FAM217B FAM228B FAM234B FAM53B FARP1 FARP2 FAT1 FAT3 FBRS FBXL15 FBXL5 FBXO10 FBXO21 FBXO7 FBXW7 FCHO2 FERMT2 FGD4 FGD6 FGF1 FGF12 FGF14 FGF8 FGFR1OP2 FGFRL1 FGGY FHIP1A FHIT FIP1L1 FKBP3 FLAD1 FLNB FMN1 FMN2 FMNL2 FMR1 FNBP1 FNDC3A FNDC3B FNDC5 FOCAD FOXJ3 FOXK2 FOXP1 FOXRED1 FRMD4A FRMPD4 FRY FRYL FSTL4 FTCDNL1 FTO FUT8 FYN G3BP2 GAB1 GAB2 GABBR1 GABPB1 GABRA3 GABRB2 GABRG3 GAD1 GALK2 GALNT11 GALNT2 GALNT7 GALNT9 GAN GAP43 GAREM1 GAS2 GATD1 GBA2 GCC2 GDA GDAP1 GDPD1 GIGYF2 GJB6 GLCCI1 GLCE GLG1 GLI3 GLIS1 GLIS3 GLS GLS2 GLT8D1 GMDS GNAO1 GNAS GOLGA3 GOLGB1 GOLPH3L GON4L GOT2 GPATCH1 GPBP1 GPHN GPI GPM6A GPM6B GPR107 GPR137B GPR155 GPR83 GRAMD1A GRAMD1B GRAP2 GRB14 GRIA1 GRIA2 GRIA3 GRIA4 GRID2 GRIK2 GRIK4 GRIK5 GRIN3A GRK3 GRK4 GRM4 GRM7 GSE1 GSG1L GSK3A GSK3B GSPT1 GSR GUCY1A1 GUCY1B1 H2AZ2 HABP4 HACL1 HAPSTR1 HAT1 HCN1 HCRTR2 HDAC9 HDGFL3 HEATR4 HEATR6 HECTD1 HECTD4 HECW2 HELZ HERC1 HERPUD2 HHATL HIPK3 HIVEP1 HIVEP2 HLTF HMG20A HMGCLL1 HNRNPH3 HNRNPM HOMER1 HOOK1 HP1BP3 HS6ST3 HSD17B12 HSPA4 HSPH1 HTR2A HTT HUNK HUWE1 IBTK ICA1L IDS IFT122 IFT81 IFT88 IGF1R IGF2R IGHMBP2 IGSF11 IGSF21 IL15RA IL1RAPL1 INA INO80 INPP4A INPP5B INTS14 INTU IPO5 IPO9 IQCB1 IQGAP2 IREB2 ITCH ITPKB ITPR2 JADE3 JAKMIP1 JAKMIP3 JAZF1 KALRN KANSL1 KANSL1L KAT6B KATNAL2 KCNA1 KCNAB1 KCNB1 KCNB2 KCNC2 KCND2 KCNH1 KCNH5 KCNH7 KCNIP3 KCNIP4 KCNMA1 KCNN2 KCNQ2 KCNQ3 KCNQ5 KDM1A KDM5A KDM5D KDSR KHDRBS2 KHDRBS3 KIAA0319 KIAA0319L KIAA1217 KIAA1549L KIAA1671 KIDINS220 KIF1A KIF1B KIF21A KIF3B KIF5C KIF6 KIFAP3 KIRREL3 KLF12 KLHDC10 KLHL1 KLHL11 KLHL12 KLHL2 KLHL3 KLHL32 KLHL41 KLKB1 KMT2A KMT2E KMT5B KNDC1 KPNA5 KSR1 LAMA2 LAMTOR4 LARP1 LARP1B LARP4B LCA5 LCOR LDB1 LDB2 LEMD3 LEP LGI1 LHFPL6 LIFR LIN7A LINGO2 LMAN1 LMTK2 LNPEP LOXHD1 LPCAT4 LPIN1 LPL LPXN LRP1 LRP11 LRP1B LRP2 LRRC49 LRRC4C LRRC7 LRRK2 LRRTM4 LRTM3 LSP1 LUC7L3 LYPLAL1 MAD1L1 MAGED1 MAGI2 MALT1 MAML1 MAMLD1 MAN1A2 MAN2A1 MANBA MAOB MAP1A MAP1B MAP1LC3B MAP2 MAP3K1 MAP3K3 MAP3K5 MAP4 MAP4K3 MAPK1 MAPK10 MAPRE3 MAPT MAST1 MAST3 MAST4 MATR3 MBD2 MBNL2 MBOAT2 MCF2L2 MCTP1 MCU MDGA2 ME2 ME3 MED13 MED20 MED23 MEF2A MEF2C MEF2D MEGF11 MFF MGA MGAT4C MGAT5 MIA3 MIB1 MICAL2 MIER1 MIGA1 MINDY2 MINDY3 MINK1 MKLN1 MLH1 MLIP MLLT10 MMD MMP28 MNAT1 MND1 MON2 MORC4 MOSPD2 MPDZ MPHOSPH9 MPV17L MROH1 MRPL1 MRPL50 MRS2 MSH4 MSMO1 MTA3 MTCL1 MTDH MTMR2 MTR MTUS1 MXI1 MYCBP2 MYL3 MYO15B MYO18A MYO1B MYO1D MYO5A MYRIP MYT1L N4BP2L1 N4BP2L2 NAA16 NAALADL2 NAIP NALCN NALF1 NAP1L1 NAP1L4 NAPEPLD NAPG NARS2 NAV2 NAV3 NBEA NBPF1 NCALD NCAM1 NCAM2 NCBP1 NCOA1 NCOA2 NCOA6 NCR3LG1 NDFIP2 NDRG2 NDRG3 NDST3 NDUFA10 NDUFAF5 NDUFV2 NEBL NECAB1 NECTIN3 NEFL NEFM NEGR1 NEK1 NEK10 NELL2 NEMF NEO1 NETO1 NF2 NFASC NFAT5 NFATC3 NFATC4 NFX1 NIN NIPAL2 NIPBL NLGN1 NLK NME7 NMNAT2 NMNAT3 NMUR2 NOL10 NOVA2 NPAS3 NPHP1 NPIPA1 NPM2 NR3C1 NR3C2 NRBP1 NRF1 NRG1 NRG3 NRIP1 NRXN1 NRXN3 NSD1 NSD2 NSD3 NSG2 NSUN3 NTM NTN1 NTNG2 NTRK2 NUB1 NUCLEOLIN NUDCD3 OBSCN OMA1 OPCML OPHN1 OPTN OR51E1 OSBPL1A OTUD5 OTUD7B OXCT1 OXR1 PADI2 PAG1 PAGR1 PAK1 PAK2 PAK3 PAK5 PALB2 PALM2AKAP2 PAN3 PAPOLA PARD3 PARD3B PARP12 PARP6 PARP8 PAXBP1 PBDC1 PBX1 PCCA PCDH7 PCDH9 PCGF5 PCLO PCNX2 PDE1C PDE4B PDE4D PDE8A PDHX PDLIM5 PDS5A PDS5B PDXDC1 PDZD2 PDZD8 PELP1 PEX13 PEX5L PFDN1 PFDN4 PHACTR1 PHACTR3 PHC3 PHF20 PHF21A PHLPP1 PHLPP2 PHTF2 PIAS1 PICALM PIK3C2A PIK3R1 PKD2 PLCB1 PLCL2 PLD3 PLEK PLEKHA2 PLEKHM2 PLPPR4 PLXDC2 PLXNA2 PLXNA4 PMEL PMS1 PNN POC1B POLR2A POMP POU2F1 PPFIA1 PPFIA2 PPFIBP2 PPHLN1 PPIL1 PPM1B PPME1 PPP1R11 PPP1R12A PPP1R1B PPP1R21 PPP2R2B PPP2R2D PPP4R3A PPP6R3 PRAG1 PRDM2 PREPL PREX2 PRKACB PRKAG2 PRKAR1A PRKAR1B PRKCE PRNP PRPF38B PRPF8 PRPSAP1 PRRC2C PRUNE2 PSAP PSD3 PSEN1 PSMD1 PSME4 PSTPIP1 PTGFRN PTK2 PTP4A2 PTPN13 PTPRA PTPRD PTPRK PTPRM PTPRN2 PTPRR PTPRS PTPRT PUM2 QKI QRICH1 QRICH2 QRSL1 QSER1 R3HDM1 RAB10 RAB14 RAB27A RABGAP1 RAD50 RALGAPA2 RALGPS1 RALGPS2 RALYL RANBP2 RAPGEF1 RAPGEF2 RAPGEF4 RAPGEF5 RAPGEF6 RARB RARS1 RASGRF2 RBBP8 RBBP9 RBFOX1 RBKS RBL1 RBM19 RBM25 RBM26 RBM27 RBM33 RBM39 RBM6 RBMS1 REPS1 REPS2 RERE RESF1 REV3L RFK RFX1 RGS20 RGS6 RGS7 RHOBTB2 RHOBTB3 RHOT1 RIC3 RIF1 RIMS1 RIMS2 RIPOR1 RLF RMDN3 RNF10 RNF13 RNF146 RNF168 RNF180 RNF217 RNF24 RNF38 RNPC3 ROBO1 ROBO2 ROCK1 RORA RORB ROS1 RPAP1 RPL41 RPP30 RPS6KA2 RPS6KC1 RPTOR RSBN1L RSF1 RSPH3 RTN3 RUFY3 RUNX1T1 RUSC2 RXFP1 RYK RYR2 RYR3 SACS SAMD3 SAMD4A SAMD9L SAMTOR SANBR SAR1A SATB1 SATB2 SBF2 SCAF11 SCAF8 SCAP SCG3 SCMH1 SCML1 SCN10A SCN2A SCN3A SCN8A SDCCAG8 SDK1 SEC22A SEC23IP SEC24A SEC24B SEC31B SEC62 SEC63 SEMA5B SEMA6A SEMA6C SEMA6D SENP6 SENP7 SERPINI2 SETD2 SETX SF3A1 SF3A3 SFMBT2 SFPQ SFT2D1 SGCD SGCZ SGPP2 SH3D19 SH3GL2 SH3GLB1 SHC3 SHOC1 SHROOM4 SIN3A SIN3B SIPA1L2 SIPA1L3 SIRPA SIRT5 SKIC3 SLAIN1 SLAIN2 SLC12A8 SLC14A1 SLC16A10 SLC16A7 SLC1A2 SLC22A17 SLC23A2 SLC24A2 SLC25A16 SLC25A26 SLC30A7 SLC35F3 SLC38A11 SLC38A12 SLC38A6 SLC39A10 SLC47A1 SLC4A7 SLC5A4 SLC8A1 SLC9A7 SLC9A8 SLC9A9 SLC9B1 SLC9D1 SLCO1B1 SLCO3A1 SLF1 SLF2 SLIT3 SLTM SLX4IP SMAD2 SMAD3 SMAD4 SMAP2 SMARCA1 SMARCA2 SMARCA5 SMARCAD1 SMC3 SMYD2 SNAP25 SNCA SNTG1 SNX14 SNX19 SNX27 SNX30 SOBP SOCS7 SORBS1 SORBS2 SORCS3 SOX5 SPAG16 SPAG8 SPARCL1 SPATA18 SPATA7 SPATS2L SPCS2 SPECC1 SPG11 SPHKAP SPIDR SPIN3 SPINDOC SPOCK1 SPOCK3 SPRED3 SPTBN2 SRCAP SREBF2 SRGAP1 SRRM2 SRSF11 SS18 SSH2 SSX2IP ST18 ST3GAL3 ST6GALNAC5 ST8SIA4 STAB2 STAC2 STARD9 STAU2 STIL STK39 STOX2 STPG4 STRBP STRN3 STX2 STX7 STXBP1 STXBP3 STXBP5 STXBP5L STXBP6 SUGP2 SUPT3H SYCE1 SYCP2 SYCP2L SYCP3 SYN1 SYN3 SYNCRIP SYNE2 SYNGAP1 SYNGR1 SYNJ2 SYNPO2 SYNRG SYT1 SYT13 SYT14 SYT4 SYT7 SYTL2 SZT2 TAB2 TAB3 TACC1 TACC2 TAF15 TAF4 TAFA1 TAFA2 TANC2 TANGO2 TARS3 TASOR2 TATDN3 TAX1BP1 TBC1D1 TBC1D22A TBC1D24 TBCD TBCEL TBCK TCEAL2 TCERG1 TCF25 TCF4 TCF7L2 TDRD3 TEAD1 TEAD2 TECPR2 TENM2 TENM3 TENM4 TET1 TET3 TEX2 TEX26 TEX9 TFDP2 TGS1 THSD7A TIAM1 TIPRL TJP1 TLE3 TLE4 TLE5 TLK1 TLK2 TLL1 TM7SF3 TM9SF3 TMBIM4 TMC7 TMEM106C TMEM116 TMEM117 TMEM130 TMEM131 TMEM132D TMEM151B TMEM165 TMEM178B TMEM181 TMEM232 TMEM65 TMEM67 TMOD2 TMOD3 TMTC1 TNFRSF21 TNIK TNKS TNNT2 TNR TNRC6A TNRC6B TNRC6C TOM1L1 TOMM20 TOX2 TP73 TPCN1 TPD52 TPO TPP2 TPR TRABD TRAF3 TRAPPC12 TRIM27 TRIM71 TRIO TRIP11 TRIP12 TRO TRPS1 TSGA10 TSHZ3 TSLIG3A TSPAN5 TSPEAR TSPOAP1 TSPYL2 TTC1 TTC17 TTC23 TTC28 TTC3 TTC39C TTLL11 TTLL7 TTN TUBB4A TULP4 TUT4 TUT7 TXNDC16 TYW1B UBA2 UBAC2 UBAP1 UBAP2 UBASH3B UBC UBE2K UBE3A UBQLN1 UBR2 UBR3 UBR4 UBR5 UBXN4 UCHL1 UGGT2 ULK4 UNC13B UNC13C UNC5D UNC79 UNC80 UPF2 URI1 USP11 USP24 USP25 USP3 USP48 USP9X UTP20 UXS1 VAMP2 VAPA VAPB VAT1L VAV3 VMP1 VPS13A VPS13C VPS35 VPS45 VPS54 VPS8 VRK2 VSNL1 VWA8 WASF1 WDFY3 WDR13 WDR17 WDR20 WDR33 WDR36 WDR37 WDR47 WDR70 WHAMM WNT5B WSCD2 WWOX XAF1 XIRP2 XKR4 XPNPEP3 XPO1 XPR1 YAF2 YJU2B YLPM1 YME1L1 YTHDC2 ZBTB16 ZBTB20 ZBTB35 ZC3H13 ZC3H14 ZC3H6 ZC3H7A ZCCHC17 ZCCHC2 ZDHHC11 ZDHHC17 ZDHHC21 ZEB2 ZFR ZFX ZFY ZGRF1 ZHX2 ZHX3 ZMAT1 ZMAT2 ZMYM2 ZMYM4 ZNF136 ZNF169 ZNF195 ZNF207 ZNF215 ZNF229 ZNF236 ZNF260 ZNF275 ZNF45 ZNF471 ZNF483 ZNF493 ZNF516 ZNF568 ZNF585A ZNF596 ZNF638 ZNF680 ZNF737 ZNF772 ZNF800 ZNF862 ZNF91 ZNHIT6 ZRANB1 ZRANB3 ZUP1 ZZZ3
Column: 12864_2018_4670_MOESM2_ESM.xlsx-SummaryCircLinearForSuppTable2-Unnamed_1; 12864_2018_4670_MOESM1_ESM.xlsx-TableS1_new_final3_txt-Unnamed_14
Caption: back-spliced reads and linearly spliced reads with the same splice sites (Methods; Additional file **2**)  Table S2. Circular-to-linear ratios for all detected circRNAs (XLSX 342 kb)

Genes (1539): AASS ABCA1 ABCA8 ABCB9 ABCC1 ABHD16B ABHD2 ABHD8 ABLIM1 ABR ABTB2 ACAD10 ACAP3 ACE ACKR4 ACOT9 ACSS1 ACSS2 ACTMAP ACTR3 ADAMTS14 ADAMTSL1 ADCY2 ADCYAP1R1 ADGRF5 ADGRG7 ADGRL1 ADGRL3 AEBP1 AGAP3 AGBL3 AHNAK AHR AKAP9 AKR1A1 AKT1 ALDH1A1 ALDH1L1 ALDH3B1 ALDH3B2 ALDH6A1 ALDOC ALG2 ALOX15B AMFR AMT AMY2B AMZ1 ANAPC2 ANGPTL4 ANKFY1 ANKRD13C ANKRD27 ANKRD30B ANKRD36B ANKRD46 ANKRD62 ANO3 ANO4 ANO8 ANTKMT ANXA3 ANXA9 AOPEP AOX1 AP5M1 APAF1 APBA2 APBA3 APBB1 APC2 APPL1 AQP4 ARF1 ARG1 ARHGAP11A ARHGAP22 ARHGAP25 ARHGAP31 ARHGAP5 ARHGEF11 ARID1A ARID5A ARL10 ARMC12 ARMC3 ARMC5 ARMC6 ARNT2 ARR3 ARRDC5 ARSA ARSL ART4 ARV1 ASB1 ASMTL ASPA ASPHD2 ATG9A ATN1 ATP10D ATP11A ATP13A1 ATP13A3 ATP13A4 ATP1A2 ATP1A4 ATP23 ATP2B2 ATXN7 AURKA AXL B3GAT2 B4GALT6 B9D2 BABAM1 BAD BAX BAZ2A BBX BCAN BCL2L13 BCL9 BCORL1 BEX5 BFAR BHLHE22 BICD1 BICD2 BLNK BLTP2 BMF BMPR1A BMS1 BNIPL BORA BRCC3 BRD2 BRI3 BST2 BTBD2 BTBD7 BTN3A3 BUB1 C11orf42 C15orf40 C19orf44 C1D C20orf203 C2CD2L C3 C5orf63 C6orf89 C7 C8orf33 CA14 CABLES1 CACNG8 CADM3 CALN1 CAMTA1 CAPN5 CARD19 CARD6 CARM1 CARMIL2 CASC3 CASP4 CASP8 CASS4 CAST CATSPERG CAVIN4 CBFA2T3 CBR1 CBX7 CCDC102B CCDC112 CCDC171 CCDC191 CCDC71 CCDC74B CCDC80 CCDC87 CCDC89 CCDC9 CCDC97 CCL2 CCNC CCNJL CD200 CD2AP CD34 CD74 CD81 CD82 CDC42EP2 CDH23 CDH26 CDH4 CDIP1 CDK10 CDK16 CDK2AP2 CDK9 CDO1 CELF4 CELSR3 CENPP CEP131 CEP43 CEP44 CEP72 CEP85 CEPT1 CERCAM CFAP157 CFAP298 CFAP43 CFAP44 CFLAR CGGBP1 CHD1 CHD6 CHGB CHI3L1 CHIT1 CHL1 CHMP1A CHMP6 CHRNB3 CHST11 CHST12 CHST3 CHTF8 CIAO2A CIAO3 CIITA CIMIP6 CIP2A CKB CKS1B CLCC1 CLDN12 CLDN16 CLEC14A CLEC16A CLEC4A CLEC4M CLIC2 CLPP CLPS CLPTM1 CLSPN CLU CMIP CMTM3 CNGA3 CNOT12 CNOT3 CNOT4 COL18A1 COL5A3 COL6A3 COLGALT2 COMMD8 COPB1 COQ10A CPE CPEB2 CPM CPNE5 CPNE6 CRACD CRADD CREB3L3 CREBBP CREBZF CREG1 CRLF1 CROCC2 CRTAM CRYAB CRYBB2 CRYL1 CSF1 CSNK1G2 CSNK2A3 CSPG5 CSRP1 CSRP2 CST3 CTDNEP1 CTDSP2 CTDSPL CTNNA1 CTNND2 CTSD CTSS CUTA CUX1 CUZD1 CWF19L2 CXCL16 CXCL17 CYC1 CYP20A1 CYP27A1 CYP2C9 CYP4A22 CYREN DAG1 DAZAP2 DBN1 DCAF12L1 DCDC2B DCLRE1A DCLRE1B DCPH1 DCT DDIT4 DDR1 DDX20 DDX3X DDX42 DEFB126 DENND5A DEPTOR DET1 DGAT1 DGCR2 DGKH DGKI DHFR DIAPH2 DISP2 DLG2 DLGAP4 DMWD DNAJB1 DNAJB2 DNAJC2 DNAJC24 DNAJC27 DNAL1 DPAGT1 DPF2 DPP4 DPY19L1 DPYSL2 DST DTNA DTX1 DUSP5 DUSP6 DYNC2H1 DYNLT2B E2F4 EBNA1BP2 ECE1 ECE2 EEF1A1 EEF1D EFCAB14 EFHD1 EFNA1 EFR3B EGFR EGLN2 EHD1 EHD2 EIF2AK1 EIF2AK3 EIF2B4 EIF4A2 EIF4EBP2 EIF4G1 ELAVL3 ELF2 ELOVL5 EMB EMC8 EMP1 ENO1 ENPP3 ENTPD4 EPAS1 EPB41L4A EPHA2 EPN1 EPN2 EPS15L1 ERBB4 ERBIN ERFE ERICH6B ERLIN2 ERMAP ERVMER34-1 ETFBKMT EXO1 EXOC1 EXOC2 EYA3 EZR F5 F9 FAABTP FABP5 FAH FAM107A FAM135A FAM153A FAM177A1 FAM177B FAM180B FAM194C FAM53A FAM78A FAM90A1 FANCA FANK1 FAP FASN FASTKD2 FAT1 FBLL1 FBXL16 FBXO28 FBXO32 FBXO42 FBXO46 FCHSD2 FER FEZF1 FGD4 FGF22 FGF23 FGFR2 FGFR3 FGFRL1 FGL1 FHIP2A FKBP3 FKRP FNBP1L FOXO1 FOXO6 FOXP1 FOXP2 FPR3 FRMD5 FSIP1 FTL FUT3 FUT4 FYN FZD1 FZD6 GABBR1 GADD45B GADL1 GALE GALNT9 GAMT GANAB GAPDH GAREM2 GARIN6 GATD3 GCLM GEMIN8 GFAP GGT5 GGT7 GIN1 GINS2 GIT1 GJA1 GJA3 GJC1 GJD4 GK5 GLIPR1L2 GLIS3 GLRX3 GLUD2 GLUL GLYATL3 GM2A GMIP GMNC GMPR GNA12 GNAS GNAZ GNG5B GNG7 GOLGA4 GOLGA7B GOLGA8B GOLM1 GON4L GORASP1 GPAA1 GPBP1 GPC5 GPC6 GPCPD1 GPD1 GPKOW GPNMB GPR146 GPR22 GPR37L1 GPR4 GPR45 GPR83 GPRC5B GPSM2 GPT2 GPX3 GRB2 GRIA2 GRIK2 GRINA GRM4 GRM8 GSN GSR GSTZ1 GTF2A2 GTF2H5 GTPBP4 GYPA H2AC11 H2AZ1 H6PD HCAR1 HEATR6 HECTD3 HELLS HERC4 HEXD HEXIM1 HHIPL1 HIBCH HILPDA HIPK2 HJV HLA-A HLA-DRB1 HLA-E HMGCLL1 HNRNPL HOOK1 HOXB6 HPCA HPCAL1 HPF1 HPSE2 HRNR HS6ST1 HSPA13 HSPB2 HSPB8 HTRA1 HUNK HVCN1 HYAL3 HYKK ID3 IDNK IFI44 IFNGR2 IFT25 IFT57 IGDCC4 IGFBP5 IGFL4 IKZF1 IKZF2 IL11 IL13RA1 IL1RAPL2 IL6ST IL9 ILK INHA INIP INKA2 INO80C INPP5D INPP5J INSIG2 INSL4 INSM1 INSYN1 INTS14 INTS7 INTS8 IP6K1 IPCEF1 IPO13 IQSEC1 IQSEC2 IRAG1 IRAG2 IRAK1 IRF7 ISG15 ISG20 ISOC2 ISYNA1 ITGB1 ITGB1BP1 ITPKB ITPR3 ITPRIPL2 JAZF1 JCAD JTB KAT6A KCNE3 KCNJ10 KCNJ13 KCNK1 KCNMB2 KCNN3 KCNQ4 KCNT1 KCTD17 KDELR2 KDM4C KDM6A KDM6B KDM8 KGD4 KICS2 KIF11 KIF19 KIF1A KIF1C KIF20B KIF5A KIF5B KIF6 KLF11 KLF15 KLF6 KLF9 KLHDC8B KLHL20 KLHL29 KLHL36 KLHL5 KLHL9 KLRD1 KPTN KRT222 KRT7 KRT81 KRTAP5-8 KXD1 L2HGDH L3MBTL3 LAPTM4B LARS1 LATS1 LCNL1 LCOR LCP1 LEPROT LGALS9 LGI2 LGI4 LGR6 LIAT1 LILRB5 LIMK1 LIN7B LIN9 LIPN LIX1 LLGL2 LMAN1 LONRF1 LOX LOXL1 LPCAT3 LRIG1 LRIT3 LRP1 LRRC14 LRRC39 LRRC40 LRRC46 LRRC8A LTBP2 LTBP3 LYG2 MACF1 MAFG MAGED2 MAGED4 MAGEF1 MAML1 MAML2 MAN2A2 MAN2B1 MAOA MAP1A MAP2K2 MAP2K3 MAP3K1 MAPK1 MAPKAPK2 MARCHF1 MARCHF10 MARCHF2 MAS1 MATK MAX MBNL1 MBOAT1 MBTPS2 MCCC2 MCL1 MCOLN1 MCRS1 MEAF6 MED1 MED16 MED30 MED9 MEGF6 MEGF9 MEIOC MEIS3 MEMO1 METRN METTL26 MFGE8 MFSD11 MFSD12 MFSD8 MGAT4D MGST2 MICALL1 MICALL2 MIER2 MIGA2 MIMS1 MINAR2 MITF MIX23 MKNK2 MLEC MLF1 MLST8 MLX MLXIPL MMS22L MNT MOGAT3 MON1A MON2 MORC2 MOSMO MPEG1 MPHOSPH10 MPHOSPH6 MPLKIP MPV17L2 MRAP2 MRAS MRM2 MRPL21 MRPL22 MRPL50 MRPS6 MSH4 MSI2 MSMO1 MSR1 MST1 MSX1 MT1E MT2A MT3 MTA2 MTCL2 MTCL3 MTLN MTOR MTR MTRF1 MTSS1 MTX1 MTX2 MUC19 MUC22 MUL1 MXI1 MXRA7 MYADML2 MYBPC3 MYL12A MYO1H MYRIP NAAA NACC2 NADSYN1 NAGK NAGPA NAMPT NAPRT NAPSA NARF NAT1 NAV2 NBPF1 NCAN NCKAP5 NCKAP5L NCSTN NDRG3 NDST1 NDUFAF6 NDUFB11 NDUFB5 NDUFB7 NDUFS8 NELFB NF2 NFATC4 NFE2L3 NFIC NFIX NFKBIA NGDN NHLRC2 NIPAL2 NLGN2 NLGN3 NLK NOL10 NOPCHAP1 NOSTRIN NOTCH1 NOTCH2 NPIPB15 NPIPB2 NPRL2 NQO1 NR1D1 NR1H2 NR1I2 NR2F1 NRDE2 NSMCE2 NSMF NT5DC2 NTN4 NTRK1 NTRK2 NUBPL NUDT16L1 NUDT22 NUDT6 NUP98 NUTM2D OAZ1 ODF2 ODR4 OGA OGDH OGFOD3 OGG1 OGN OLFM2 OLIG1 OMD OPA3 OPRD1 OR52E4 OR6A2 OSCAR OSGIN2 OSTM1 OXTR P2RY14 P2RY6 P3H2 P3H4 PACRGL PAK5 PALB2 PALM PALS2 PAM16 PANX1 PANX2 PAQR8 PARD6G PARM1 PARP14 PARP16 PARP4 PARVG PASK PATE1 PATL1 PATZ1 PAXBP1 PBX3 PC PCBD1 PCCB PCDH12 PCDHB2 PCDHGA11 PCDHGA12 PCDHGA2 PCDHGA9 PCDHGB7 PCNX3 PCSK1 PCSK9 PDCD10 PDE12 PDE3A PDE3B PDE5A PDE6B PEAR1 PET100 PFKFB1 PHF13 PHF5A PHOSPHO2 PHRF1 PI4K2B PIAS2 PIDD1 PIEZO1 PIGX PIH1D1 PIM1 PIN4 PIP5K1C PKN1 PLA2G12A PLA2G15 PLA2G4A PLAAT1 PLD3 PLEC PLEKHA3 PLEKHB1 PLEKHG6 PLGRKT PLIN2 PLK5 PLPP5 PLS1 PLXNB1 PLXND1 PMM1 PMVK PNPLA8 POC1B POC5 POFUT1 POGLUT2 POLA1 POLA2 POLD2 POLG POLG2 POLR1B POLR3K POM121 PON2 PON3 PORCN POU2F2 PPFIA2 PPP1R13L PPP1R14C PPP1R26 PPP1R35 PPP1R8 PPP2CA PPP2R3B PPP5C PRCP PRDM6 PRDX6 PRELP PREX1 PREX2 PRKACB PRKDC PRKG1 PRKRA PRKRIP1 PRLR PRMT2 PRMT2IP PRR12 PRR15L PRR19 PRR27 PRR4 PSAP PSD PSD2 PSENEN PSG5 PSG6 PSMA4 PSMC3IP PSMD4 PSMD7 PSPN PTCD3 PTDSS2 PTMS PTPN23 PTPN3 PTPRS PURB PURG PYGM PYGO1 PYM1 PZP QTGAL RAB11FIP1 RAB11FIP2 RAB11FIP3 RAB26 RAB29 RAB3B RAB3GAP1 RAB3IL1 RAB6B RAB7A RAB8A RAB9B RABL2B RAD18 RAD23A RAD51B RAD54L2 RAD9B RAI2 RANBP3 RAP2B RASD2 RASGEF1A RASGRP2 RASSF3 RAVER2 RBBP7 RBM17 RBM43 RBP5 RCOR3 RDH10 REEP2 REG4 RELB RELL1 RFWD3 RFX8 RGCC RGL1 RGS1 RGS4 RHD RHOBTB3 RIDA RIGI RING1 RIT1 RIT2 RND2 RNF128 RNF130 RNF167 RNF41 RNF44 RNF8 RNPS1 RPAP1 RPEL1 RPL18 RPL26 RPL3 RPL37A RPL7L1 RPLP2 RPP21 RPRD1B RPS11 RPS13 RPS15 RPS2 RPS21 RPS3A RPS4X RPS6KA2 RRBP1 RRN3 RS1 RSPO1 RTKN RTL10 RUBCN RUSC1 RUSF1 RUVBL1 RWDD2B RXRA S100A13 S100B S1PR5 SAFB SALL1 SAMD4A SAMD5 SARNP SASH1 SAXO4 SBF2 SCAP SCARA3 SCARB1 SCART1 SCFD2 SCG2 SCN10A SCN2A SDC2 SDF4 SDR39U1 SDR9C7 SEC14L1 SEC31A SELENON SELENOP SELENOW SEMA4B SEPTIN11 SERF2 SERPINB6 SERPINH1 SERTAD1 SETD1A SF3A1 SF3B6 SFT2D1 SFXN4 SFXN5 SGF29 SGO1 SGPP1 SGTA SH2D3A SHE SHF SHISA6 SHLD3 SHROOM1 SIAE SIM2 SIPA1L3 SIRPA SKA2 SLC10A5 SLC12A4 SLC13A3 SLC19A2 SLC1A3 SLC22A11 SLC22A23 SLC22A25 SLC24A3 SLC25A16 SLC25A37 SLC25A4 SLC26A1 SLC26A9 SLC27A5 SLC29A1 SLC29A4 SLC30A7 SLC35A3 SLC35A4 SLC35C1 SLC35F1 SLC38A10 SLC38A12 SLC38A2 SLC3A2 SLC43A3 SLC44A3 SLC61A1 SLC68A1 SLC6A1 SLC6A12 SLC6A3 SLC7A7 SLITRK1 SMAD4 SMARCA2 SMARCC2 SMARCD2 SMIM14 SMIM18 SMIM29 SMIM45 SMIM7 SMNDC1 SMTN SMYD2 SNCA SND1 SNN SNRNP200 SNTA1 SNURF SNX33 SNX7 SOD1 SOHLH1 SOX6 SOX7 SOX8 SOX9 SP110 SP2 SPARC SPATA1 SPATA12 SPATA13 SPATA17 SPATA3 SPATC1 SPHK1 SPINK5 SPPL2B SPRR1B SPRYD7 SPSB1 SRD5A3 SRRM2 SS18 SSBP1 SSNA1 SSR4 SSTR2 SSX7 ST6GAL1 ST6GALNAC4 STAB2 STAMBP STARD10 STAU2 STK17B STK4 STOM STON2 STX5 SUFU SUGP1 SUPT20HL1 SUSD6 SWAP70 SWSAP1 SYCP2L SYDE2 SYNE3 SYT11 SYT9 SZRD1 TAB1 TADA2B TAF1B TAFA5 TAOK3 TAS2R13 TBC1D12 TBC1D22B TBC1D2B TBC1D9B TBCEL TBP TBXAS1 TCAP TCEA2 TCF12 TCP11L1 TCTA TDP2 TDRD3 TDRP TECPR2 TECTA TESPA1 TET2 TFCP2L1 TFEC TGFA TGIF2 THAP12 THEM5 THEM6 THRAP3 THUMPD2 TIMM10 TIMM44 TIMM50 TIMM8B TIMP2 TKFC TKT TLE5 TLR7 TM7SF3 TMA16 TMC6 TMEM120A TMEM120B TMEM123 TMEM126A TMEM127 TMEM132A TMEM135 TMEM145 TMEM177 TMEM182 TMEM25 TMEM253 TMEM259 TMEM268 TMEM43 TMEM59 TMEM59L TMEM62 TMEM88 TMT1A TMT1B TNFAIP1 TNFRSF11B TNFRSF1A TNFSF12 TNRC18 TNS1 TNS3 TOB2 TOP1 TOR1AIP1 TOR1B TP53INP1 TPD52 TPH2 TPPP3 TRAIP TRAK1 TRAPPC13 TRAT1 TRIB3 TRIM24 TRIM28 TRIM33 TRIM8 TRIT1 TRMT10B TRMT2B TRMT61B TRPC1 TRPT1 TRPV5 TSC22D4 TSEN2 TSLIG3B TSN TSNARE1 TSPAN13 TSPAN14 TSPAN15 TSPAN2 TSPYL4 TTC31 TTC4 TTYH1 TUBB2A TUBB3 TUBG1 TWF2 TXLNB TXNDC9 TXNRD2 TYK2 UBA1 UBAP1L UBAP2L UBE2B UBE2J2 UBE2L5 UBE2M UBE3D UBL3 UBL7 UBR1 UBR2 UBTF UBXN6 UCK1 UCP3 UGT3A2 UGT8 ULK1 UNC50 UQCC6 USF2 USF3 USP34 USP42 USP9Y VAMP7 VANGL1 VASN VBP1 VCL VCP VEGFB VGLL3 VIM VKORC1 VN1R2 VOPP1 VPS26C VPS33A VPS45 VRK2 WASF3 WASL WDR12 WDR6 WDR62 WFS1 WHAMM WLS WNT3 WRAP53 WTAP WWC1 XPO1 XPO4 XPR1 XXYLT1 YAE1 YPEL2 YTHDC1 ZBTB33 ZBTB49 ZBTB7C ZC3H11B ZC3HAV1 ZC3HC1 ZCCHC14 ZCCHC24 ZCCHC7 ZDHHC3 ZFAND1 ZFP2 ZFP36 ZFP36L1 ZFPM2 ZFR ZFYVE16 ZGRF1 ZHX3 ZIC2 ZIM2 ZKSCAN2 ZMYM5 ZMYND15 ZNF107 ZNF114 ZNF155 ZNF18 ZNF184 ZNF195 ZNF208 ZNF25 ZNF280C ZNF285 ZNF326 ZNF362 ZNF384 ZNF394 ZNF423 ZNF438 ZNF486 ZNF529 ZNF549 ZNF551 ZNF566 ZNF568 ZNF573 ZNF582 ZNF600 ZNF641 ZNF646 ZNF684 ZNF713 ZNF738 ZNF761 ZNF775 ZNF787 ZNF793 ZNF830 ZNF835 ZNF846 ZNF880 ZNF91 ZNFX1 ZNG1B ZNRF3 ZSCAN32 ZW10 ZYG11A ZZEF1
Column: 12864_2018_4670_MOESM5_ESM.xlsx-Sheet1-Table_S4_DESeq2_analysis_results_for_genes_with_uncorrected_p_0_05_between_AD_and_controls
Caption: further employed the list of miRNA-mRNA target interactions common in both miRTarBase and TargetScan [3**5**]  Table S4 DESeq2 analysis results for genes with uncorrected P < 0.05, between AD and controls. (XLSX 229 kb)

Paper: PMC5941680 (part 1 of 2)
